Paper: PMC12289921 (part 12 of 13)
Source: Rummagene, which extracts columns of genes from supplementary tables. Genes are given as human symbols even where the study used another organism, and not in the table's order.

Column: 41467_2025_62099_MOESM5_ESM.xlsx-CC-90009-Gene_Symbol
Genes (1446): GSK3B PRSS3 PCMTD2 CCT7 SERBP1 CLTC HYOU1 DDX41 CSTF1 RPF2 EEF1A2 PAF1 MRPL46 CPNE8 RPS21 DHX9 RPL30 SEPTIN3 GTF3C5 HNRNPH2 STMN1 CUL2 ELAVL1 RECQL TRMT6 PWP1 RPL36A EIF4A3 SPTAN1 HSPB1 DNAJC10 UTP4 CCDC124 PSMD2 ELOC SMC4 ALDH16A1 MRPS16 EDC3 RPL37A CUL1 DNAJA1 PPIG DDX21 LCP1 TBKBP1 ANXA2 SLAIN2 EEF1B2 CPNE9 YWHAG LRRC59 IDH2 DDX49 LARP4 PLOD3 PDIA6 TAF4 DNAJA2 RPS9 MBD3 SMC2 TAGLN2 ESD CAPZA1 SRP72 MTHFD1 DOCK7 PDHA1 TXNRD1 ASS1 FBLL1 CPSF1 EIF4G1 MYH10 PDAP1 DCTN4 KHDRBS1 H2BC4 ABCF1 MTREX MAD2L1 CCT2 POLDIP2 KDM1A MRPL12 DNM3 GTF3C4 CTU1 ETFA PPID SLC25A5 FKBP5 SUB1 PAK2 CAD RMDN1 PHB2 RPS28 DDX47 ZNF512 FHL3 NUCLEOLIN ESYT2 TRIP13 TCP11L1 MAOA PSMD10 HABP4 RBM7 NAP1L4 FSCN1 PGAM5 DCTN1 H2AZ2 ADNP HSPBP1 XRCC5 THOC7 SCML2 DDX39A CAAP1 ADRM1 DHX15 CSTF2T MCMBP PSMA2 EIF3J PPP2CB ECD RPL26 CHTOP TFIP11 ACO2 MYO1B JUP RPL7L1 CALR KARS1 SPAST PSMA7 CTNNA1 ADH5 POLR3B G3BP2 RPL10 SLC25A6 TUBGCP2 FDPS G3BP1 BANF1 RBM4 RSRC1 HNRNPM PFKP BASP1 H1-10 MRPL9 MRPL58 RPS14 SF3A1 MAP4 UPF1 ERAL1 ATP5F1A VCP RPL7 STAG2 PPP4C SRM THOC1 PDS5B RAB7A WIZ HTATSF1 IPO9 WDR7 GMPS THOC6 ATP6V1A DECR2 PHGDH TBK1 IARS1 POTEJ RPL3 SNRPA HNRNPD ACAD9 RCC2 DHX40 KDM4C ANAPC7 LSM2 DARS1 TK1 CWF19L1 ENY2 ALB ADAR EXOSC2 FECH FXR1 FLG CRBN ANAPC4 RFC3 LIMA1 PSMB3 USP10 MARS1 C1QBP SDHB RDX AURKB HNRNPR MAPRE1 CLIC1 MYH14 PYCR1 PRPSAP1 FH PABPC4 EIF3K ZNF207 CPSF7 NDUFAF4 TCOF1 POP1 MCRIP1 GNE STAG1 CFL1 MRPS28 POLR1F SEPTIN2 MRPL13 H3-7 SMARCD2 GPATCH4 NUP88 NAP1L1 WDR24 PRKDC UMPS PFKM HDLBP SYNCRIP TRIM28 EIF3D REPIN1 RP9 RPL23 ACTL6A NCKAP1 ANXA6 RALY DNMT1 WDR12 PSMB6 DDA1 HNRNPU DCTN6 MACROH2A2 PELO MRPL17 SEPTIN6 GIT1 TXNL1 NELFB HMGCS1 XRN2 WDR82 EIF4E PCNA PFAS MTA2 CSNK2A3 TNPO1 PDLIM7 GLS ZNF672 RBM17 UCHL1 LRCH2 RPL15 DCTN2 RPL5 FCF1 CCT3 EIF6 ARHGEF7 BCAT1 LAP3 IK ATXN10 HNRNPC ILF3 POLR1G ZNF219 DAZAP1 ARPC2 EIF4G2 DPYSL2 MDH1 GGCT WDR11 CHD4 GSS UBR1 ELOB RPS13 PRDX2 PPM1G GNB2 INTS14 MRPL3 RBM22 PAAF1 TUBB6 ALDH2 MAGED2 DYNC1H1 NPM1 NDUFA9 TPM3 SPTBN1 RPL31 ACOT7 ABHD10 RPS27L MRPL16 EIF3B CDK11A YWHAQ PTGES3 UBTF HNRNPCL3 RPS8 TFAP2A PRPF8 SRP68 CSDE1 IGF2BP1 PSIP1 MRPS12 PSMC2 PPIB SKIC3 KLC1 RBM14 GPI HPRT1 RPP30 PSME3 HDGF UQCRC2 INTS13 CYCS MRPS31 LDHB CUL4A TUBB4A BAG2 CCT4 CSNK1D PIN4 ISYNA1 FBXL12 DHX30 ETFRF1 RAD50 EEF2 CRYBG3 DYNC1LI1 FKBP3 ACIN1 LIG3 ANP32B PFDN2 RPL3L DSC1 DBN1 AHSA1 SEPTIN5 ATP5PD EIF2S3 DDX5 MDK UBE2NL IMPDH2 RBBP7 ARGLU1 WDR83 RTF1 EZR YTHDF2 GCN1 HSPH1 ENAH XPO1 RPSA HSPD1 USP14 PRMT5 GATAD2A EIF3A FYTTD1 SNRPB2 RSU1 TLE3 HNRNPA3 DLAT COX4I1 DDB1 RHOA UGGT2 MCM4 PRPF3 CCT5 PAICS SKP1 FSD1 ETF1 CKMT1A ZNF22 SART1 POLR3A RPS6 ME2 CLTCL1 SRRT NBR1 CCT6A LMNB2 EIF1B ALDOA YARS1 GSTM3 SSB RBBP4 ACTR3 EXOSC1 EIF3L NUDC GART SAE1 TH PRKCSH CNP PFDN6 USP7 GNL3 OLA1 GARS1 USP39 PDIA4 RPL8 HMMR LSM8 CBX3 RPS10 EIF5A MAGOH AGPS SAP30BP SRPK1 RPL27A VAT1 ACACA MSH6 CCNK TRIM29 HRNR NDUFAF2 NOLC1 TRA2A NACA GTF2I EML5 MRPS15 PRPF38B NONO SF3B3 HK2 PSMC4 STAU1 SNRPD3 PSMB4 ALKBH2 PFN2 AP1B1 ALDH1B1 RO60 SRSF5 SSBP1 EIF2B1 PSMC3 NTPCR CDKN2AIP RRS1 MRPL19 VARS1 RCOR2 CTNNBL1 RPS25 COPG1 SRP14 INA CLPB GFPT1 EWSR1 DEK NDUFA6 SUCLA2 HNRNPUL2 BYSL COPS3 TUBA3C NMT1 GLUD1 RPL28 H1-5 FUBP1 TUBB LONP2 EXOSC7 THRAP3 RBM34 CCDC134 SMARCC1 PSMG1 NDUFA5 SERF2 GIT2 HSPA4L HDAC10 SELENOH MSH2 TFB2M KPNB1 SKIC2 GNAS H1-0 PAK4 SMC1A RPS23 MORF4L2 PSMA1 RFC4 SMARCC2 BABAM2 TLE4 ATIC COPS4 TUBB3 MLF2 EEF1D PEBP1 FLNA NAA50 ACTR1A DNAJC8 TRA2B PPIL2 NCDN RPL6 PPA1 MCM3 WTAP HMGN5 WDR18 SMU1 ABCE1 EXOSC3 RPL18 POLR2C ERGIC1 EIF4A1 UBA2 RBMXL2 DDOST CDC23 SUGP1 CKB BCAS2 EFTUD2 PSMD1 RACK1 DDX50 RFC5 RPL35A FHL2 PPP1CC PDIA3 HDAC1 ARL6IP4 EXOSC10 VPS29 CD2BP2 NOL6 PSME2 KLHL13 RPL32 CSTF2 EIF2B3 NCOA5 PRPF19 SART3 HSPA5 EIF2B4 DECR1 SRP9 CSE1L ARF4 PLOD1 RPS19BP1 HSPA2 EIF2AK2 SAMHD1 MYEF2 GANAB CHCHD3 SNRNP70 TFAP2B HDAC2 CCT8 INSM2 CMSS1 EXOSC4 CRKL NCBP1 CSNK2A2 RPS7 RTRAF SFPQ MTHFD2 XPO7 CUL3 NOL11 WDR48 IPO7 POLR2E YWHAZ PSMB1 TRMT10C KIF5C SNRPE ERP29 COPG2 H2AX DCX AP2A2 ZBED3 NOP10 AGO2 SNRPB COPS2 EIF2S2 ASL FABP5 TSSC4 SEH1L TXLNA PPOX SF3B6 SNRPD2 MIOS SLIRP GATAD2B NDUFS1 HCFC1 RPS4X HSPA6 TTC5 PPT1 RAB35 KHSRP ABCF2 ACTG1 LRRFIP1 CAP1 PSAP PBDC1 FLII MYBBP1A ZNF146 APEX1 RPS15A RBMX EIF2B5 RBM10 TRAP1 DERA QARS1 FAM162A CAT RPLP0 RAB3GAP2 BRAP IWS1 CCDC59 RNPS1 TPP2 DNAJC9 CYFIP1 RPL22 MATR3 NOP58 POLD1 COPB2 PPHLN1 EAPP HDAC6 CDV3 RPL13 MTHFD1L RRP9 TUBA1A PNP PSMB7 DNAJB1 ACTN4 MACROH2A1 PPA2 RCC1 CSNK1A1L FIZ1 SEPTIN8 VPS16 EIF4E2 CHCHD2 RSL1D1 ILF2 MDH2 USP5 MORF4L1 ACTN1 TOMM34 ATP5F1B DSP UBE3A SNRNP200 IGBP1 CNOT10 ATP6V1B2 PSMD14 SACK1G SHMT1 RBM8A DHX35 ACADM BRIX1 PRDX4 PLRG1 SEPTIN7 PSMA3 PSMC5 P4HB SRSF7 MANF DNAJC3 NDUFAF3 HSPA1L ASCC1 GTF2F2 TCEA3 LLPH EIF3G RBFOX2 EXOC4 PAK1IP1 PRDX6 SF3A3 STEEP1 ELAVL3 HSP90B1 WDR77 POTEE CSTA SMARCE1 PRPS1 HNRNPH3 FOCAD YWHAH PPP4R3A SNRNP40 FEN1 NDUFS5 TCP1 POLR2B PDK1 PSME1 CTNND1 RAB11A PNPT1 NAGLU CFAP20 SMARCB1 WBP11 MAP7D1 WDR74 UTP18 SYN1 CTSD CNBP CWC27 AARSD1 PLD3 FAU UTP15 SALL4 CTPS1 PTBP1 PTMA CNN3 NUMA1 MARCKS SNRPF ACLY PNN SNRPA1 MYL12A RPL9 NASP DPYSL5 PAM16 MRPS23 MED20 RPS18 MRPS35 DDX17 XRCC6 CAPRIN1 TMPO DIS3 DDC PSPC1 CDC27 CNOT7 TARDBP PSMA6 TRIP4 POLR1E API5 SMARCD1 PDHB TRUB2 DDX39B PSMD6 CAND1 MRE11 MAP2 CDC5L FMC1 RPS16 POLDIP3 TUFM TOP1 ASCC3 GSTP1 DARS2 PSMB5 SLC4A1AP PRORP NDUFS3 TOP2B ARPC4 CNDP2 PGAM1 PFN1 DDX3X RUVBL2 WDR59 ERO1A PSMD5 SAP18 MRTO4 POLR1C POP4 UBA1 DCAF7 DCXR CNOT2 DDX19B ANP32A GTF2B RBMXL1 DDX28 CDC73 VIM PCNP NUDT21 ECI1 TCERG1 FUS NOP2 CCAR2 PYCR2 RPN1 NUP98 CHERP TFAM RPS19 PRPS2 CRNKL1 PSMD11 TBL1XR1 SSR4 REXO4 EEF1G NCBP2AS2 MCTS1 PPP1CA SUCLG1 GAR1 LMNB1 KHDRBS3 DNM2 HP1BP3 AP3B1 HTRA2 SRP19 SF3A2 RPS29 SASS6 UBAP2L CLIC4 NSA2 RPS15 UCHL5 PSMD3 RPS4Y2 CSNK1A1 RAN ARHGDIA BAIAP2 STRAP PDCD10 TLN1 DYNC1I2 PLBD2 PPP6C BUB3 RAD21 RAB3GAP1 SKIC8 MYH9 DERPC SF3B2 ZWILCH HNRNPH1 HSD17B10 HSP90AB1 TIMM13 PRPSAP2 MTPAP TSLIG3B ACAT1 AFDN HSPA9 HNRNPUL1 FUBP3 NOP56 MKI67 SRRM2 SMCHD1 DNAJA3 PSMD8 ZC3HAV1 HNRNPK CALCOCO2 TLE5 DNAJB4 IMPDH1 DNAJB6 LANCL1 CHLSN CAPZB HNRNPA0 GPHN RTCB HNRNPF NELFE KPNA6 PUF60 PRMT1 MYCBP HNRNPA1 VASP CMBL SFN SSRP1 TBL3 SRSF3 NLE1 CDK9 ACTR2 NDUFS2 SLC25A13 POLR2A IPO5 RPL7A MAP4K5 RPL34 SLC25A4 GPS1 HIP1 AIFM1 RPS24 GAPDH DDX6 PSMD13 PRDX3 U2AF1 PSMG2 ATP5PO PAXX NOSIP RAVER1 LARS1 VPS50 SARNP DDX1 CCDC86 ARG1 POLR3C GFM1 ITIH3 ACTN2 PPIL4 MAB21L1 GLUD2 NOMO1 MCM7 TARS1 TKT NUP188 SRSF4 GADD45GIP1 CDC37 CGGBP1 HNRNPA2B1 RPS5 FRG1 AP2B1 MYL6B MRPL37 ZRANB2 DCLK1 TRIM21 RPS3 RPS17 GTPBP1 LTA4H CEBPZ NDUFA8 NEDD1 RRP1B MRRF VPS26B CALM2 EIF3F EIF3I POLR3E PPAT EIF2S1 AHCY NUP155 RPLP2 AZI2 SRSF9 POLR3F XRCC4 GRN HSPA4 AAR2 RPL17 NSRP1 CBX8 RUVBL1 RPL36 TRMT112 MARK2 RPL18A HADHB MRPL43 GRWD1 PABPC1 ATP1A1 EIF3H PLG DSG1 COPB1 NARS1 EIF2B2 BCHE MSN DHX38 RPL14 CASP14 METAP1 PRPH EIF3M WDR43 RCN1 TSEN2 ARHGEF6 RPL12 PSMB2 CNOT1 CKAP5 CCDC137 GDI2 PHC2 SERPINH1 UBR2 RPL35 FBXO21 ALKBH5 PHF5A CDK1 ANAPC1 PSMA4 DRG1 RAF1 ALYREF ENO1 RPS12 CRABP1 MSI2 SLC25A12 RCN2 NXF1 TUBA1C ALDH7A1 ZCCHC17 NIPSNAP1 RPL21 GDI1 CTSC SETSIP DDX23 WAPL THOC5 AP3M1 CACYBP RPS20 PPP1CB VRK1 STRBP ACTR10 PSMD4 CHAMP1 RNF2 PDS5A POLR2H AARS1 NME1 NAT10 PDLIM5 PSMC6 EEF1E1 RPP38 MCM6 SEC13 HNRNPL TUBB2A BCLAF1 TPM1 PRRC2C KLC2 DNM1L CDYL SNW1 HSPA8 RBM39 VWA8 H4C1 GSPT2 MRPL11 TPX2 PDE4C PSMC1 PARP1 PPIH MRPL14 ENO2 GOT2 COLGALT1 NOP16 GALC GAP43 PRPF6 MIS18A SMG9 ANP32E DIABLO ELAVL2 CENPV GLYR1 CORO1C LDHA DLST RPA3 C1orf35 RTL1 RCL1 POLR1A FLNC DUT GSPT1 ZNF768 PPIE EIF4B CLTA LMNA TOMM70 LUC7L3 MTFR1L ACP1 VPS35 DNAJC7 EMG1 RBM28 SMARCA5 SF1 CNOT9 TUBG1 YWHAB FASN RPS2 GLO1 RPL19 SF3B1 RPAP3 H1-3 SNX27 NBN SRFBP1 IDH1 CLPX NUP153 EXOC1 SRSF6 WDR5 AIMP2 PATZ1 FNBP1L NT5DC2 STIP1 RPL24 TPI1 POLR1B ADSL SARS1 CSNK2B ATXN2L PRAME PGK1 PSME4 ATXN2 TTLL12 CS ASCC2 SLC25A3 PSMA5 LARP1 SAPCD2 NUP214 RBM15 RPS27 EPRS1 TBC1D5 CAPZA2 EIF3E SEPTIN11 FKBP4 CIRBP C3 VPS51 CHAF1B AP2A1 PFKL HSPA1A RARS1 RPS3A RAE1 OXSM COPA U2AF2 RPL4 SMC3 PKM SRP54 HSP90AA1 ACADVL SAP30 ARCN1 PES1 HADHA AKIRIN2 EBNA1BP2 GTF2F1 DYNLL2 PYM1 GGH EML4 HSD17B4 ZW10 YWHAE WAC ERH CRIPT CTSB RANGAP1 NOP53 LRRFIP2 PCBP2 MTA1 TUBA4A EED JPT1 PCBP1 NUP93 PAXBP1 MAP7D2 HMGB2 RANBP1 TACC2 EDF1 EIF3CL PSMD7 MAP1LC3B NSF THOC3 AIMP1 KPNA2 PPP2R1A RRP7A PSMD12 TIMM50 CWC15 RFC2 SHMT2 FARSB MYL6 DIMT1 TCAF1 MRPS24 PTPMT1 KIF22 MRPS25 VPS26A CALU SUPT16H TMEM33 TPD52L2 LRPPRC U2SURP TSLIG3A PPIL3 RPS11 POLR3D PLEC KNOP1 PRRC2A TUBB1 NUP50 PRPF4 MED15 RPL38 RPS26 NUP62 COG4 MRPS7 QDPR FBXW5 RPL23A MCM5 CSNK1E SNRPD1 PGD HSPE1 CSTF3 FBL COPZ1 SNRPG MCM2 PNO1 MRPS9 PCMT1 DDX46 TANK RPA1 FARSA TCF12 HNRNPA1L2 MRPS27 AP2M1 YBX1 SRSF1 ALDH18A1 YARS2 SNU13 DBH SMG8 BUD31 HNRNPAB IGF2BP3 SND1 RPL10A KIF5B ALDOC AFG2A DENND1A MAP1B COPE RBM25 FDFT1 KAT8 GLUL DAP3 PCMTD1 PHB1 MTA3 RPL11 AVEN SEPTIN9 NHP2 EIF2A PA2G4 HNRNPDL AKR1B1 RPL27 PARK7 ADSS2 ATP5F1C CALD1 MDN1 COXFA4 DKC1 KLHL9 HARS2 ARRB2 NHEJ1

Column: 41467_2025_62099_MOESM5_ESM.xlsx-Pomalidomide_1uM-Gene_Symbol
Genes (1311): GFPT1 GNAS RMDN1 C1QBP ASS1 CIRBP CLPX TLE3 SFN PAAF1 PDIA3 RPL12 NMT1 RPL36A TFAP2B MRTO4 PCNP MRPL14 ATP5PD ANAPC4 RPL17 KPNB1 HP1BP3 DDX3X PPA1 ETFA CDC73 PSMD10 NCBP1 FLII PSMD6 TCP1 DHX38 CSNK2A3 HSPA5 MACROH2A1 PATZ1 COPZ1 RRP1B NDUFS2 VPS29 RPL37A FXR1 FDFT1 ACTL6A QARS1 POLR1G ZNF687 DOCK7 CSTF1 VASP AARSD1 CSDE1 PCMTD2 ME2 TOMM34 SAE1 CPNE8 ZC3HAV1 FUBP1 LRRFIP2 DIS3 EIF6 IMPDH2 RPS28 TPI1 RALY UTP18 SMC3 PSIP1 INTS13 LUC7L3 WDR74 RNF2 PPIL4 AP3B1 PRSS3 SRP72 RPL19 GTF2I KHSRP SMU1 POLR3F G3BP2 WAPL EXOC4 DDX6 SRSF9 RCL1 RAB7A VPS51 LARP4 VCP DDX50 CYCS HNRNPDL CHERP FNBP1L FCF1 PPM1G RPN1 RPL10A CLTCL1 RPL35A POLR2A SNRPB2 RPL10 AIFM1 MCM3 TUBB SNRPD2 NOP2 VIM NUP98 GLUL RBM8A TTC5 EXOSC1 SMC4 TIMM50 RPL36 MRPS12 PCMT1 PSMC3 RO60 MTHFD1 POLDIP2 NME1 EIF3B SFPQ CSNK1A1 SLIRP CAP1 PAK4 DCXR RPS18 RPS3A DIABLO FUBP3 TBL1XR1 WDR24 EIF4A3 LIMA1 DNAJC10 PYM1 TSLIG3A STRAP EIF2S1 MTREX SRSF5 ATP5F1B MATR3 DNAJC7 NUP62 SYNCRIP GDI1 HPRT1 SMG8 PSMD13 CTU1 ACAT1 TXLNA RPP30 SKIC2 CD2BP2 MRPS7 RPS15 ALDH1B1 CCT7 RPS20 PAICS ARGLU1 PRPF4 MORF4L2 RCN1 ALDOA DDX39B THRAP3 YBX1 PFDN2 AKIRIN2 RPS10 CNOT7 DARS2 CAND1 SRSF6 FMC1 MSI2 DHX35 NCDN PTBP1 RCC2 HMGN5 NDUFA8 MRPL37 HSPBP1 PSPC1 ITIH3 CNP EIF3F SAP18 NOP10 PSMB7 STAG2 GADD45GIP1 PLEKHA1 BAIAP2 TBL3 TCERG1 SEPTIN8 SNU13 OXSM TRIM28 EIF1B SMARCD2 DNM2 CAPZA1 EBNA1BP2 SEPTIN5 ZC2HC1A DHX9 PSMG2 DCTN2 PRDX2 TARDBP ZNF512 XRN2 GFM1 ADNP RPL11 RPS14 KLC2 SLC25A3 PRDX6 RPLP0 MIOS PARK7 PRPF38B NDUFAF2 RBM39 EXOSC2 PPP1CA PDIA6 GIT1 SAP30 SAP30BP RPL34 PRPSAP2 SRRT PRMT5 MAD2L1 SMARCC2 MAOA BAG2 RBBP4 CNOT10 RBM34 PSMB2 IPO5 KIF22 SAMHD1 MRPS28 GPHN EIF4A1 POLR1E RBBP7 SNRPE RPF2 EIF2B5 RPS29 RPL15 C3 CTNND1 PCBP1 SMC2 TACC2 DBH RANGAP1 RBM14 ZFR EIF3G SART1 SHMT1 PPA2 SND1 RPS27L MLF2 RBM22 HSPA2 VPS16 UBR2 SLC25A6 YWHAE ACTG1 RPL3L PSMA2 RPL26 CHAMP1 COPA FLNA CKMT1A COPG2 RPL31 RPS24 DCTN1 PSMC6 USP39 PAXBP1 NHP2 SRSF3 ZFP91 MED20 HNRNPH1 RPS27 MRPS25 CNOT2 HSPA1A SSRP1 RFC5 UGGT2 DARS1 ZW10 RPS4Y2 ARHGEF7 NBR1 TUBGCP2 GAR1 DNAJB1 WBP11 WDR7 NUCLEOLIN PSMG1 UBR1 THOC6 PABPC4 NUDT21 SNRPA1 DNMT1 ZBTB39 WDR12 IRAK1 MYH9 SUCLG1 EEF1B2 HNRNPF TRUB2 TPX2 KLC4 HSPB1 G3BP1 PSMB3 MDK CEBPZ KPNA6 GNE CPSF7 ZNF672 POLR2E RBFOX2 NDUFS1 SRSF4 PAK1IP1 RPS16 DDX17 GPI SYN1 DERPC EML4 HNRNPA3 AP2A1 FECH GNL3 TAF4 RPL9 GTF3C5 TRAP1 RPL14 MRPS27 LDHA SKP1 DHX30 CCT8 POLR3E LONP2 ARHGDIA SEH1L CSTA DPYSL5 PIN4 AP3M1 PAF1 DDX39A WDR48 SUB1 PSME3 TPD52L2 CAPZB CRKL WDR43 PA2G4 ELAVL1 MRPL43 GART ACLY MYCBP PBDC1 CSNK2A2 PPT1 PPP2R1A DNAJC3 H2BC4 UBTF CLP1 NAA50 NDUFAF4 ZNF276 DPYSL2 PSME2 CLTC CLPB SLC25A13 GPATCH4 ATP6V1B2 MCRIP1 TFB2M MTA3 CCDC134 SSBP1 UCHL1 POLR1F GRN MIS18A CCT5 BANF1 THOC3 PSMB5 FH KARS1 RPS4X FOCAD STAU1 EIF3D CNOT1 PSMD5 PAM16 CALR CDC5L VPS26A RAB3GAP2 DDX47 RAD21 PRPSAP1 MED15 RSU1 GRWD1 DHX40 HNRNPA2B1 UMPS PSMA4 PRPF6 POLR1C CWF19L1 PTGES2 SRPK1 HNRNPL PHGDH RPS17 PFKM RCN2 DLST GTF3C4 PHB1 WAC POLR3A FSD1 RPSA RPL35 ACTR2 COPB1 HDAC1 COXFA4 LARS1 EIF2A MYL6B TUBB3 SLC25A4 ADRM1 RPL28 HIP1 AP2A2 HSPA8 SLC25A5 SEPTIN9 DCX TCF12 PCNA HSPD1 PSMC2 PSMD7 H1-5 ARPC2 COX4I1 ABCF1 NCBP2AS2 CDYL PABPC1 ALYREF TUBB1 SF3B2 ACADM IGBP1 ZCCHC17 TRIM29 DYNC1I2 RPL6 PYCR1 CNDP2 BCHE LANCL1 PSMA3 EMG1 GTF2F2 CWC27 MRPL12 PSMD1 CSE1L RBM17 IGF2BP3 TUBG1 AIMP1 LLPH NAP1L1 CPSF1 NUP188 NIPSNAP1 RFC3 ECD DNAJC9 FAM162A SNRPD1 TUBB4A EIF2S2 DRG1 LRRFIP1 DSP CFL1 SF3A3 NDUFS5 EXOSC10 RPS5 HNRNPA1L2 GGH PRDX3 MRPS9 FKBP5 BRAP GLO1 HDLBP FLNC XRCC4 RDX ERH ACADVL HABP4 NAGLU PRMT1 PDE4C TUBA1C ETF1 MDH1 PRRC2A NSRP1 H4C1 PNO1 ALKBH2 ANAPC1 HNRNPU EFTUD2 PRRC2C DIMT1 RAE1 EIF3K CSNK2B NUP155 CHD4 TRMT10C DDX23 HCFC1 POLR1D SERBP1 METAP1 NOLC1 HNRNPH3 MAP7D2 MCM2 INSM2 RBM4 STRBP DDA1 PKM LRCH2 ZMYM2 MORF4L1 KIF5B PDS5A MTPAP GALC P4HB ANAPC7 VPS35 CNOT9 PRPH CTPS1 HADHA RPS7 EZR SSB RPS23 SEPTIN2 FYTTD1 PSMD14 MRPS18B PLG RPL38 GTF2F1 PSMB1 RPS6 PNPT1 SMARCB1 ZBTB16 SRSF1 PRDX4 PPP1CB FABP5 KIF5C WTAP FBLL1 MAP4 PPP2CB PRPF8 PPP6C NSA2 SNRNP200 EEF2 AURKB HNRNPAB FASN ACOT7 RBMX SNRNP70 RPS2 VPS26B RPLP2 SNRPB AIMP2 SMARCD1 RSRC1 DNAJB6 CHAF1B RAN LRRC59 HTATSF1 BUD31 TLE5 SKIC8 HNRNPK ACACA COPS2 AFDN ACTR1A ZNF827 NPM1 VPS53 KNOP1 MRPS10 RPL32 POLDIP3 ARHGEF6 PRPF3 KHDRBS1 PLD3 TSSC4 DHX15 RAB3GAP1 TFIP11 PSME1 VPS50 VWA8 MCM7 WDR77 RPL27A MTA2 EIF4B CALM2 ABHD10 RBM15 RPS11 HK2 NEDD1 MAP4K5 MRPS23 CDKN2AIP SEC13 CKB ZWILCH ACTR10 SMC1A SRP68 YARS2 NAP1L4 AP1B1 EED RTCB HNRNPM EPRS1 EIF4G2 SMARCC1 PDHA1 FHL3 EIF2B1 HSD17B10 ILF3 KIN ACTN4 EIF3M DDX19B NOL6 DSG1 KAT8 ATP1A1 RACK1 NOP58 RSL1D1 SAPCD2 SRRM2 PRPF19 GLUD2 PRPS1 SPTBN1 STIP1 RAVER1 H3-7 MAPRE1 EHMT1 NDUFA5 IARS1 YWHAZ HDAC2 SRSF7 RPL22 PFN1 MYBBP1A EEF1A2 STEEP1 PRAME WDR82 XRCC5 CDC27 EIF3J DDB1 DEK BUB3 PSMA5 EWSR1 CDK1 SLC25A12 POLR2H ZNF653 CCT4 MCM5 ARPC4 ZC3H14 USP7 PHC2 SNW1 PPP1CC ATXN2 EIF3E REXO4 MYH14 EIF2B4 CHCHD2 RRP9 MRPL17 PWP1 RPL5 PHF5A RP9 JUP LCP1 ATP6V1A RTRAF DYNC1H1 RPL13 SALL4 MYH10 DNAJC8 TPP2 MTA1 KLC1 ABCF2 MRPS18A DDX41 SF3A1 AP2M1 SF3B3 NHEJ1 FBXW5 TBC1D5 KDM4C PSME4 CAD MRPL19 FIZ1 ARCN1 UTP15 HSPA4L PPIH GCN1 PSMA6 CALU PSMB6 DAP3 ELOC BCAS2 RPS3 HMMR GOT2 HTRA2 SACK1D NSF MSH6 DYNLL2 PSMD8 VRK1 ARF4 SMARCA5 SEPTIN7 FARSA POLR3D COG4 RPS19BP1 GSK3B CCDC59 EDF1 TXNL1 HSD17B4 MCTS1 PRPS2 SDHB MRPL3 VAT1 HSPA6 EIF3A ASCC3 PCMTD1 POLR1A ESYT2 ATXN2L HADHB UBE2NL PPIL2 RPL7A TLE4 GLYR1 MRPS31 RBMXL1 NOL11 YWHAG CACYBP PPHLN1 NBN FRG1 CTSB ACO2 MBD3 PSMC4 DCTN6 SNRPF CMBL H2AZ2 CSNK1A1L EXOSC4 CCT6A DNAJA3 EXOSC3 GATAD2B POP1 CPNE9 SUGP1 EIF4E2 CMSS1 DCTN4 RTL1 MDH2 POLR1B MAP7D1 MRRF ATIC SETSIP MYL6 FBXO21 MRPL9 ZNF692 MRE11 APEX1 SARS1 PUF60 MAP1B HMGB2 UQCRC2 PFKL CTNNA1 MRPS35 EEF1D CALD1 PSMD4 PSMD12 RCOR2 FHL2 CBX3 SEPTIN11 PNP BCLAF1 ENY2 PARP1 ERGIC1 MCM4 MARK2 ENO1 RPL23 ASCC2 CAPZA2 CRYBG3 RFC2 H1-10 SEPTIN3 FAU HNRNPR HSPA1L SLAIN2 FBL COPB2 RPS9 ZNF768 MARCKS NDUFS3 SKIC3 KDM1A ISYNA1 PFKP GIT2 HNRNPA0 AGO2 CCNK HSPA4 IPO9 RUVBL2 HDGF FKBP4 NUMA1 HNRNPCL3 UCHL5 NDUFA6 MRPL16 ZBTB44 EIF3CL YARS1 BASP1 SNRPA GNB2 ARRB2 PPP4C ELAVL2 THOC7 CTNNBL1 HDAC6 TSEN2 GAPDH RPS26 NTPCR PDIA4 PDLIM7 CNN3 MARS1 UBAP2L MSN DDX5 CFAP20 ATP5F1A EIF2S3 TRMT6 NOSIP DCAF7 DKC1 H1-3 CHLSN PDK1 TSLIG3B TRIP13 PRKDC HNRNPC MAP2 TRIP4 NUP35 ADAR RPS25 FARSB EIF2AK2 LMNA NUP93 GSS RPS15A COPG1 PDHB MCMBP HSPH1 MDN1 PHB2 NT5DC2 NOMO1 SART3 CHCHD3 SPAST DCLK1 GSPT1 GZF1 MYO1B POTEJ NOP16 UPF1 NUP50 SPTAN1 GSTP1 H2AX MRPL1 AVEN HRNR SRFBP1 SRP19 ATP5PO MAGED2 ATP5F1C PNN NUP88 RNPS1 TFAP2A CWC15 EDC3 PSMB4 NOP53 ZBED3 GANAB DDX49 RPL21 SHMT2 PGAM1 CLTA SERPINH1 COLGALT1 RPL23A RBM25 WIZ CAAP1 ACIN1 GLS PLRG1 PPIB TPM1 NCOA5 RUVBL1 PSMA7 THOC1 PSMD2 EIF4E DNM1L RPP38 SF3B6 ALDH16A1 SERF2 MANF HSP90AA1 SF3A2 STAG1 DDX1 ALDH18A1 TARS1 ACAD9 SMG9 CCT3 WDR11 RPL7 KLHL13 HNRNPD TUBA4A PGAM5 NUP153 RBM10 SRP54 CCDC124 CENPV PPAT NUP214 LMNB2 HDAC10 PLOD1 RARS1 WDR5 ERAL1 TRA2B PSMD11 RFC4 RAF1 NARS1 NOP56 IK SNX27 NDUFV2 SMCHD1 IGF2BP1 CORO1C ASCC1 DNAJA1 POP4 TMPO SNRPG CKAP5 U2SURP NKIRAS2 GAP43 UBE3A PEBP1 FUS HSP90B1 MRPS16 KPNA2 GPS1 TIMM13 AFG2A CDC23 HSPA9 PSMD3 MYEF2 RAB11A RPS8 PFDN6 XRCC6 PELO POLR2C RPL3 SMARCE1 EIF3I ZRANB2 SRP14 AP2B1 NDUFAF3 RPL7L1 GATAD2A EEF1G TCP11L1 SF3B1 YWHAQ IWS1 DENND1A TUFM SF1 COPE POLR3C ZNF146 TFAM ELAVL3 PCBP2 HNRNPA1 TOP1 VARS1 WDR59 TUBA3C AHCY PYCR2 PGK1 ZNF219 DTWD1 SSR4 HNRNPUL2 GATA2 DDX46 SNRPD3 PPOX REPIN1 NDUFA9 CHTOP POTEE TUBB6 AAR2 EXOSC7 POLR3B FEN1 EIF4G1 PSMC1 RPL24 PAXX CSTF3 EEF1E1 SARNP DDX21 RPL18A MYL12A NUDC RPS12 ILF2 RPL4 NXF1 CCT2 UTP4 ABCE1 PSMC5 CAPRIN1 CCDC86 RAD50 MRPS15 PPIG HNRNPUL1 TCEA3 HIC2 RBMXL2 H1-0 SEPTIN6 ASL EIF3L HSP90AB1 U2AF2 RPL30 SRP9 WDR83 FKBP3 YTHDF2 LDHB SLC4A1AP RPL18 ENAH IDH2 GLUD1 TUBB2A MTHFD2 PLOD3 CSNK1E DDX28 LMNB1 SACK1G USP14 RPL8 MRPL11 POLR2B ALDH7A1 ALKBH5 TCOF1 CSTF2T INA CUL2 TUBA1A NLE1 PDS5B STMN1 MTHFD1L EAPP U2AF1 RPS19 KLHL9 NASP RPS13 SCML2 RPL27 RCC1 PDLIM5 CBX8 EIF3H NONO ZMYND8 MAB21L1 MKI67 MCM6 DECR1 ZNF207 GATA3 EIF2B2 CSNK1D CRBN SNRNP40 EIF2B3 RRP7A INTS14 ELOB LRPPRC PLBD2 CRIPT API5 DYNC1LI1 NELFB MRPS2 RBM7 PTPMT1 TRIM21 RBM28 PSMA1 LIG3 TCAF1 ACTR3 GTF2B SUPT16H RRS1 DNAJA2

Column: 41467_2025_62099_MOESM5_ESM.xlsx-Pomalidomide_5uM-Gene_Symbol
Genes (1232): CCT2 MYBBP1A GADD45GIP1 MSH6 NUP35 MARK2 TJP1 CDC73 MRPL14 ARGLU1 DNAJA1 NPM1 CHERP CKMT1A POLR2C H1-5 ENO1 SF3B6 RCL1 ME2 DDX19B TFAM DARS1 RPLP0 PCBP2 TOMM34 SARNP EIF3I ARL6IP4 GNAS HNRNPA1 GNB2 STRAP NBR1 POP1 JUP RANGAP1 HNRNPH1 IK PPP1CA TRIM29 XRCC6 SNRPD2 TRIM21 PRDX3 TFB2M RPL10 CDK1 EIF3B DNAJA3 API5 TSLIG3A UBAP2L ASCC1 GSK3B RRP1B DEFA3 UTP18 VPS26A MAP7D1 HSPH1 KIF2A MAB21L1 MCRIP1 STIP1 ATXN2 IGF2BP1 XRCC5 TRMT10C UCHL5 EHMT2 MORF4L2 EEF1E1 PCBP1 MRRF G3BP2 FAU RTL1 SRSF7 EML4 DIS3 DDX41 SYNCRIP TUBB2A COPZ1 DDX50 NOP56 DHX15 ATXN2L ASL POLR1C DDX39B RBM7 RPL21 CDKN2AIP HIC2 SRP72 NUP98 ACTN4 PSMA7 MYH9 GSPT1 RPL30 NUCLEOLIN SLAIN2 ARHGEF7 ZNF512 PPIE PDE4C TACC2 NBN AP2M1 CHD4 TRIM28 RPL8 RAD50 MRPL19 ELAVL3 PSME3 EIF2A SUPT16H HSPA5 POLR1A ALDH16A1 TBC1D5 EIF3H MBD3 YWHAZ AKIRIN2 AP3M1 SNRPB2 EXOC4 PSMB5 USP7 EIF1B NOP16 ZNF146 RPS15 ACTR2 CTSB MCM6 HNRNPUL1 LIG3 GAR1 MCM4 RDX AIMP1 GOT2 CNDP2 TBL1XR1 SKIC2 LRRFIP1 NKIRAS2 FKBP4 TPM1 SNW1 PPP1CB CDYL PSMD10 POLR2H NCOA5 ASS1 TPP2 CSTF2T PRPS1 RPS12 PRPF6 H2AZ2 FUBP3 CORO1C SSRP1 ZFP91 CPNE9 DLST EHMT1 PRPF8 YWHAG SAP30BP PRAME RBM10 ARRB2 LRCH2 DSG1 ZC3HAV1 H3-7 TUBB3 PFN1 AVEN ALDH1B1 PEBP1 SF1 CTNNBL1 RPS6 RPS27L POLDIP2 CLTC C3 RPL19 PPM1G LMNB2 MTA2 MDK NAA50 INSM2 GTF3C5 GATA2 PRMT1 MAGED2 RPS11 PHB2 DDA1 MCM7 SEH1L TUBB6 PNPT1 RBM39 USP39 ELAVL1 HSP90AA1 SRP68 TUBB1 HNRNPK WDR74 SSR4 VPS16 PRDX6 RPL35 EZR RCN1 GSS IMPDH2 ATP6V1B2 SART1 NUP153 UBTF RPS7 EIF4E2 HSPE1 SF3A2 MSI2 CTU1 PPP1CC SMARCB1 ATP5PD UTP4 MYEF2 HSP90AB1 RPL11 GCN1 PRDX4 SNRPB TIMM13 GTF3C4 WDR11 DDX6 RALY KIF5B KARS1 PIN4 GLUD2 POLR1D CLPX PRPSAP1 UTP11 TSLIG3B AURKB HSPA1A DDX49 NOP58 UBE3A SNRPE BANF1 WDR82 HNRNPU PPT1 GPHN TARS1 TRA2B NOMO1 RPL23A COG4 GIT2 CNOT9 TLE3 TPX2 HIP1 PSME4 CBX2 RAB3GAP2 HNRNPA1L2 ATP1A1 GFPT1 FYTTD1 PPIB MYL6B ACTR1A EXOSC5 PSMA5 NOLC1 RPS13 SERBP1 ZBTB44 ZNF672 CALR BAG3 NUP214 MTA1 HSPB1 PCNP PGK1 SARS1 GPATCH4 PSMB7 AHCY PYM1 DSC1 NSF NOP2 CSDE1 CENPV PSMD2 SPAST PRPF4 RPS4X CAPZA2 CCDC86 MAGOH ILF3 RPS8 MRPS17 SLC25A4 ACADM NUP88 HMGN5 DBH HCFC1 CSNK1E MTHFD2 H1-0 GATAD2B RCN2 G3BP1 HNRNPR EXOC1 RPL36 ETFA VWA8 PSMD4 SLC25A12 RBM34 NOL11 HDLBP RPL31 PA2G4 VPS53 ZBED3 RPL3 SHMT2 RAN TOP1 VASP COPE PAK4 UBR1 FH AP3B1 MRPL18 EEF1D DDX23 UQCRC2 COPB1 ADAR RPL9 MANF THRAP3 MRPS15 HNRNPA3 NOP10 KDM4C VRK1 PSMD6 DYNC1H1 WIZ RPS19 PPP2CB RBM22 IRAK1 HSPA2 DAP3 RUVBL1 DCLK1 POP4 NCBP2AS2 EFTUD2 FABP5 ELOC IFIT5 EPRS1 LMNA MARS1 KPNB1 MAPRE1 WDR83 WDR5 EIF2B3 C11orf98 VIM AP2A2 HNRNPDL MYL6 TRA2A EIF3K RRP9 CUL2 SUB1 FAM162A SNRPF RPP30 RBM28 XRCC4 CCDC134 PBDC1 SNX27 SMARCD2 DHX35 YTHDF2 IDH2 ELOB MRPS18B PDIA6 DPYSL2 RPS26 ZMYND8 CTPS1 FIZ1 HSPA4 KLC2 DDX47 BCAS2 CRIPT ZBTB16 CDC5L SEPTIN3 SMNDC1 PHGDH RNPS1 DDX3X CCT6A NDUFA8 HDAC1 CALM2 TCP1 PSMA3 EIF2B1 MRPS23 POLR3C TRMT112 NDUFAF3 RBM25 SNRPD1 P4HB PRPSAP2 DDX39A MATR3 HNRNPA2B1 LANCL1 MRPL11 RSL1D1 CALU MIOS GATAD2A MCMBP ARPIN HSD17B12 TCAF1 CBX8 SNRNP70 C1QBP MRPS16 RFC5 EIF3E PATZ1 HDAC10 PGAM5 DIMT1 DARS2 YARS2 GRWD1 SMC2 SMARCC1 TUFM CRBN SEPTIN2 CCT8 MORF4L1 RAB11A FHL2 CNP FUBP1 MRE11 GALC WDR48 UMPS ABHD10 DEK TXLNA MYO1B CPNE8 MCM3 STEEP1 DERA CD2BP2 ACAD9 SF3A3 S100A9 MRPS27 EIF2S3 PSMC6 PDIA3 ACTR10 SPTBN1 CIRBP HADHA SHMT1 PSMA4 EIF4E TCEA3 RSRC1 THOC6 ATP5F1B WBP11 ENY2 RPS10 FARSA TRUB2 RPL22 BAG2 PSMD8 ILF2 STAU1 TRIP13 ALDH18A1 VPS29 MAP2 TUBB4A PSMD11 PSMD7 RO60 MRPS7 FLII INTS13 BCHE ZMYM2 CTNNA1 SMC4 RPL17 AP2B1 DCTN4 HNRNPF KDM1A PAXBP1 ACTL6A TTC5 RPL36A PPP6C ZBTB26 SMG8 FARSB PDS5B MAP1B PDHA1 RBM17 EIF4G1 TMPO TFIP11 GSTP1 DNAJC10 SRSF9 STAG1 IGBP1 CCDC124 SRP14 GLUL SEPTIN6 METAP1 SRFBP1 MRPS31 CSE1L PLEKHA1 PTGES2 RPL6 DNAJB1 SRP19 PABPC1 FASN H4C1 RBBP4 HMGB2 H1-10 RPS18 GZF1 ZNF207 RBM8A DDX46 HABP4 HNRNPC POLR1E SRSF5 DNAJC9 HSD17B10 CSTA DHX40 WAC RBM15 ANAPC4 PAF1 AP1B1 TRIP4 RNF2 CACYBP KHDRBS1 REPIN1 TUBG1 CHCHD3 PSMC1 PHF5A GANAB PPA1 SEPTIN7 DHX30 EEF1B2 PLRG1 PSMD1 SYNJ2 DYNLL2 SAPCD2 RBM4 EEF1A2 NLE1 RCOR2 PARP1 TFAP2B RPL4 GLO1 PLD3 PFKP PDLIM5 CSNK2B ACTG1 SMU1 RPL27A RFC2 ADNP RAF1 EIF4A3 PGAM1 HSPBP1 TUBA1C ALDOA SF3B2 PRDX2 SFN EXOSC10 RPS4Y2 MRTO4 NCDN ACADVL AP2A1 PSMB6 SF3A1 SMARCE1 PNN POTEJ NONO GAPDH UCHL1 HP1BP3 POLR3A ZNF827 PPAT GTF2F1 EDC3 TRMT6 EIF3A KNOP1 PLBD2 NUP50 RPL32 HNRNPUL2 NUDT21 POLR1B GTF2F2 WTAP RPS9 RPL7 BCLAF1 YBX1 MDH2 HSPA6 HSPD1 MED15 RTRAF PLOD1 KLHL9 MTPAP CDK9 HSPA1L RAB7A IARS1 ZNF532 HRNR IGF2BP3 PRKDC AARSD1 ACAT1 RPN1 YWHAE CAD PDK3 SERPINH1 DPYSL5 CAP1 RPS5 HNRNPAB ZW10 MDN1 RPL14 GPI DHX33 EXOSC6 EEF1G RTCB SRP54 PSMA2 MRPS12 TCP11L1 CKAP5 U2AF2 TSSC4 ZNF692 CCAR2 CCT4 GTF2I SSB NDUFA5 INTS14 SRRT AAR2 DSP MAOA RBBP7 MYH10 ANAPC7 EMG1 SMC1A SNRPA1 PSMB2 KAT2A DERPC EIF3M PTBP1 HNRNPD KLC1 DYNC1LI1 UBR2 ERGIC1 NOP53 CCDC137 CYCS EXOSC2 TPI1 SNRNP40 FEN1 GART GDI2 LRRC59 TSEN2 PFKM ZBTB39 CSNK2A3 PARK7 RPS3A NDUFS2 RUVBL2 BAIAP2 DCAF7 ABCF1 DDX5 TUBB DDX28 FBL PAAF1 PDK1 TXNL1 OXSM ZNF664 CLTCL1 DNAJC3 ETF1 SRP9 TUBA1A HSP90B1 SKIC3 PSMB3 POLR3D UGGT2 EXOSC7 ARHGEF6 CHAF1B RCC2 LRPPRC PDS5A COPG2 EIF3F CHTOP PPIL4 NEDD1 CDK11A HTRA2 APEX1 PSIP1 CDC23 DDX21 RPL5 RPL13 BASP1 DNM2 POLR2E CAPRIN1 DNAJB6 YWHAQ ZNF219 DKC1 PPWD1 SYN1 POLR2A CDC27 RPS14 AIMP2 SALL4 SRSF3 VPS26B GAP43 TBL3 RPL18 RPS28 NUP62 HDGF RFC3 MAP4 PRPF38B COX4I1 PKM RAE1 ALB COXFA4 SEPTIN9 POLDIP3 HSPA9 NAP1L4 CSNK1A1L RARS1 FUS RPL35A SLC25A6 FXR1 PRRC2A TCOF1 CFAP20 SMARCD1 FNBP1L COPG1 MSN SRSF1 SEC13 NOL7 EIF2S1 YWHAB SNRPA H1-3 PSMB4 PPIL2 CCDC59 PRRC2C EIF2B4 SUGP1 PCNA EIF3CL VPS35 NMT1 KPNA6 LMNB1 SEPTIN5 TLE4 SF3B1 GTF2B STRBP HDAC6 POLR3B DHX9 PABPC4 SASS6 RAVER1 PSMA6 SMC3 LARS1 PAXX KLHL13 ZWILCH XRN2 MRPL37 DDB1 POLR2B CLTA PYCR2 RPS2 NDUFAF2 PSMD13 RPL37A DNMT1 ARCN1 MRPL16 RPL15 DCTN2 DHX38 SAP18 PSMD12 RPS29 SRPRB ZNF687 GPATCH11 EEF2 RBMX USP14 RPL7A FRG1 THOC1 PRMT5 NUP188 ABCE1 RPL26 CPSF7 KHSRP RPL7L1 NAGLU ACLY RPL34 NHP2 VPS51 EIF3D PDHB THOC3 POLR3E DYNC1I2 ELAVL2 EIF3G FSD1 HSD17B4 NARS1 PSPC1 ERAL1 WAPL PSMC2 SEPTIN8 NDUFA6 DRG1 H2BC4 PUF60 MAP7D2 KIF5C SMCHD1 MYL12A DTWD1 RPP38 NSRP1 ALYREF RPLP2 RMDN1 HNRNPCL3 ATP5PO HTATSF1 PRPS2 COPB2 WDR43 NIPSNAP1 PSMD14 WDR18 TCERG1 SNU13 EAPP RPS17 RPL28 FOCAD MRPL43 MTREX PSMB1 RFC4 WDR77 P4HA1 LDHB PSMD5 PPP4C FMC1 RPS20 EIF2S2 NDUFS3 PAK1IP1 MCM5 MIEF1 INA VPS4A CAND1 TARDBP CHAMP1 SACK1G RPS19BP1 BUD31 ESYT2 EXOSC3 U2AF1 ANAPC1 RPL18A RACK1 FBLL1 CS CSTF3 SRSF6 TUBA4A CAAP1 PDLIM7 RPS3 EIF3J FHL3 CWF19L1 VARS1 CCNB1 QARS1 CCT5 GNE LDHA RPS25 U2SURP SNRPD3 POTEE SKIC8 DDX1 RP9 MTA3 RPL23 HSPA4L SDHB PFDN2 TAF4 UPF1 STMN1 SF3B3 RPS16 CNN3 CMSS1 PCMT1 EIF2B2 CCNK HNRNPM CAPZB HARS2 FLNC RPL24 ZNF276 RPS23 ARPC2 EED COPA PPOX MCM2 RPL10A CHLSN YTHDF1 EDF1 MRPL9 DECR1 EIF2B5 SKP1 DNAJA2 EIF4B TFAP2A CHCHD2 CSNK1D FKBP3 NHEJ1 SLC25A5 ALDH7A1 RPS24 PLG CMBL RPL38 SMG9 PSME1 ARF4 ACIN1 EIF2AK2 GLYR1 BUB3 STAG2 VCP CWC15 SLC4A1AP PRPH SCML2 MRPS35 IWS1 SEPTIN11 SRPK1 CALD1 PFKL LRRFIP2 EBNA1BP2 PHC2 CSTF2 PRPF19 TUBGCP2 EIF3L ZRANB2 RPS15A H2AX CBX3 UTP15 PSMA1 CCT3 NSA2 GIT1 NDUFAF4 KIF22 NUP155 CFL1 NTPCR LUC7L3 PRPF3 HNRNPL MTHFD1 GFM1 CPSF1 ALDOC SERF2 SLIRP PPA2 ENAH KPNA2 PCMTD2 GLUD1 CSNK2A2 PSME2 NME1 DOCK7 ATAD3A PYCR1 PSMD3 ZNF316 MARCKS DIABLO ATP5F1A TIMM50 ACACA ERH CRYBG3 HNRNPA0 MCTS1 NOL6 WDR7 FBXW5 POLR1G SPTAN1 ALKBH5 RBFOX2 MRPS28 PRSS3 PSMC5 HDAC2 CAPZA1 AIFM1 MAD2L1 IPO9 CSNK1A1 RPL12 NDUFA9 EIF4G2 SRRM2 CCT7 MRPL12 SAMHD1 SFPQ FECH HADHB NUMA1 SNRNP200 SND1 EXOSC1 HSPA8 RRP7A LARP4 EIF6 MRPL3 DCTN1 NUP93 SETSIP DDX17 PSMC3 FBXO21 NDUFS5 EIF4A1 MAP4K5 PHB1 RBM14 FLNA NAP1L1 SLC25A3 ECD SSBP1 EWSR1 PPP2R1A TUBA3C SLC25A13 DCX AFDN YARS1 ABCF2 RPL27 SMARCC2 SNRPG NOSIP PSMC4 MKI67 ATP5F1C
